Gene lists read by software from the paper's tables and supplementary files (Rummagene). Names were converted to human gene symbols, whatever the organism studied; row order is not kept.

Genes (11): HDAC2 HDAC8 HDAC4 HDAC6 HDAC10 HDAC7 HDAC9 HDAC1 HDAC11 HDAC5 HDAC3
Column: v1.xml--Primer; v1.xml--Target

Paper: PMC13545280
